Paper: PMC6963835
Gene lists read by software from the paper's tables and supplementary files (Rummagene). Names were converted to human gene symbols, whatever the organism studied; row order is not kept.

Column: pathogens-08-00267.nxml--Unnamed_0
Caption: of ATM/ATR responsive genes in transcriptomic data from cell lines segregated by p53 expression (**Table 1**)  Different expression profiles in cells with lower ATM, ATR and p53 expression. n.s. denotes a non-significant relationship. −/+ denote significant relationships p < 0.05 with low magnitude. −−/++ denote relationships with 0.05 < p > 0.001 and 0.02 > log ration > 0.01. −−−/+++ denote relationships with p < 0.001 and log ratio > 0.02. (sign denotes negative and positive regulation)BRCA1CDC25ACHEK1POLHPOLKXPA
Genes (6): BRCA1, CDC25A, CHEK1, POLH, POLK, XPA
